Paper: PMC9532010
Source: Rummagene, which extracts columns of genes from supplementary tables. Genes are given as human symbols even where the study used another organism, and not in the table's order.

Column: Table1.XLS-Supplementary_Table1-Ferrotosis-related_genes
Caption: Click here for additional data file
Genes (60): GSS, RPL8, ABCC1, GPX4, ALOX12, MT1G, CBS, STEAP3, AIFM2, NFE2L2, AKR1C2, GCLC, ACSL4, ACSF2, SAT1, FADS2, PGD, IREB2, DPP4, CHAC1, HSPB1, NFS1, PEBP1, LPCAT3, ZEB1, HSBP1, CS, GCLM, CARS1, AKR1C1, GLS2, HMGCR, ACO1, SQLE, ATP5MC3, CD44, NQO1, SLC1A5, SLC7A11, ACACA, KEAP1, GOT1, FDFT1, PTGS2, ALOX5, PHKG2, AKR1C3, NOX1, FTH1, CISD1, ALOX15, NCOA4, CRYAB, TFRC, HMOX1, ACSL3, G6PD, EMC2, TP53, FANCD2
